Paper: PMC10099847 (part 1 of 2)
Gene lists read by software from the paper's tables and supplementary files (Rummagene). Names were converted to human gene symbols, whatever the organism studied; row order is not kept.

Column: 12929_2023_917_MOESM2_ESM.xlsx-Table_S2-DEGs_between_high-_and_low-ImmuneScore_groups
Caption: and 150 DEGs were downregulated in the high ImmuneScore group (Fig. 1A; Additional file **2**)  Additional file 2: Table S2. DEGs between high- and low-ImmuneScore groups. Table S3. DEGs between high- and low-StromalScore groups. Table S4. Genes of green, blue and yellow modules in WGCNA. Table S6. DEGs between high- and low-TMEindex groups. Table S7. Correlations between TMEindex and IC50 value in different drugs. Table S8. Target pathway of 29 TMEindex-related drugs
Genes (688): ABI3 ACP5 ACSL5 ADA2 ADAMDEC1 ADAMTS18 ADAP2 ADGRL4 ADPRHL1 AGA AGO2 AHNAK2 AIF1 AK4 ALDOC ALOX5 ALOX5AP AMIGO2 AMOTL1 ANKH ANKRD22 ANPEP AOAH AP2S1 APBB1IP APLNR APOBR APOC1 APOE APOL1 APOL2 APOL3 APOL6 ARHGAP11A ARHGAP25 ARHGAP30 ARHGAP4 ARHGAP45 ARHGAP9 ARHGDIB ARHGEF26 ARPC1B ARPC4 ARRB2 ASH1L ASPM ATP6AP1 ATP6V0D2 ATP6V0E1 ATP6V1B2 ATP6V1F AUTS2 B2M BAALC BARX1 BATF BATF2 BCAP31 BCL11B BEND5 BEX4 BIN2 BLVRB BNIP3 BORCS6 BST2 BTK BTN3A2 C14orf132 C16orf54 C1QA C1QB C1QC C1QL4 C1QTNF6 C1orf162 C1orf21 C1orf54 C2 C3 C3AR1 C5AR1 C8orf88 CACNA1G CACNA2D4 CACNG4 CALHM6 CAPG CARD16 CASP1 CASTOR2 CBLN4 CCBE1 CCL2 CCL28 CCL3 CCL4 CCL4L1 CCL4L2 CCL5 CCL8 CCND1 CCR1 CCR5 CD14 CD163 CD163L1 CD2 CD200 CD209 CD300A CD300C CD33 CD34 CD37 CD3D CD3E CD4 CD40 CD48 CD52 CD53 CD63 CD68 CD7 CD74 CD82 CD84 CD86 CD93 CDCA2 CDH23 CDH5 CEBPA CENPF CEP170B CEP70 CERKL CFH CFI CHAMP1 CHCHD10 CHST1 CIMAP1B CKLF CLDN5 CLEC11A CLEC14A CLEC2B CLEC3B CLEC4A CLEC7A CMPK2 CNN2 COCH COL27A1 COLGALT2 CORO1A COX4I1 CPM CSDC2 CSF1 CSF1R CSF2RB CSRP2 CST3 CSTB CTSB CTSD CTSL CTSS CTSZ CX3CL1 CXCL10 CXCL11 CXCL16 CXCL9 CXCR4 CYBA CYBB CYP24A1 CYTH4 DAAM2 DBNDD1 DCSTAMP DDN DEF6 DEK DIPK2B DLG5 DLL4 DOK2 DOK3 DPYSL4 DUSP23 DUSP4 DUSP6 EBI3 ECSCR ECT2 EDEM2 EGFL7 EMILIN3 ENG ENHO ENO2 ENPP1 EPHB2 EPSTI1 ERAP2 ESAM ESPN ETHE1 EVI2B F11R F13A1 FAM167B FAM78A FASN FCER1G FCGBP FCGR1A FCGR2A FCGR2B FCGR2C FCGR3A FCGRT FERMT3 FGFR2 FGL2 FOLR2 FPR1 FPR3 FTL FUCA1 FXYD5 FYB1 GAL3ST4 GASK1B GBGT1 GBP1 GBP2 GBP4 GCA GGT5 GGTA1 GIMAP1 GIMAP2 GIMAP4 GIMAP6 GIMAP7 GIMAP8 GJA4 GJA5 GLRX GM2A GMFG GNA15 GNG11 GNGT2 GPIHBP1 GPR137B GPR153 GPR34 GPR65 GPRC5A GPSM2 GPSM3 GPX1 GRN GTF2I GYPC GZMA GZMK H2AC8 H3C4 HAVCR2 HBA2 HBB HBEGF HCK HCLS1 HCST HK2 HK3 HLA-A HLA-B HLA-C HLA-DMA HLA-DMB HLA-DOA HLA-DPA1 HLA-DPB1 HLA-DQA1 HLA-DQA2 HLA-DQB1 HLA-DQB2 HLA-DRA HLA-DRB1 HLA-DRB5 HLA-E HLA-F HMOX1 HOXD11 HPGDS HSD3B7 HSPB8 HYAL1 HYAL2 IFI27 IFI27L2 IFI30 IFI35 IFI44L IFI6 IFIH1 IFIT1 IFIT3 IFITM1 IFITM2 IFITM3 IGFBP4 IGFBP6 IGFBP7 IGSF21 IGSF6 IL10RA IL12RB1 IL18 IL2RG IL32 IL4I1 INA INPP5D IRF1 IRF5 IRF8 ISG15 ITGAL ITGAM ITGAX ITGB2 ITPR3 JOSD2 JPH1 KAT6B KCNMA1 KIAA0040 KIF11 KIF26A KLF4 KLF5 KLHL11 KLHL23 LAG3 LAIR1 LAPTM5 LAT2 LCP1 LCP2 LDLR LFNG LGALS1 LGALS3BP LGALS9 LILRB1 LILRB2 LILRB4 LILRB5 LMO2 LPAR3 LPAR5 LPAR6 LPXN LRIG3 LRRC25 LST1 LTB LTBP2 LY6E LY86 LY96 LYL1 LYZ MAGEB2 MANF MARCHF2 ME1 MED13L MEX3B MFNG MILR1 MKI67 MLKL MMP24-AS1-EDEM2 MMP9 MMRN2 MNDA MNS1 MPEG1 MPP1 MRC1 MS4A4A MS4A6A MS4A7 MSR1 MUC1 MVP MX1 MYC MYCT1 MYL12A MYL12B MYO1F NCF1 NCF2 NCF4 NCKAP1L NCR3LG1 NDUFA1 NDUFA13 NECTIN2 NEFH NFAM1 NFIX NFKBIE NHERF2 NKG7 NKX3-2 NPC2 NPL NPW NRK NRROS OAS1 OAS2 OASL OSCAR OSTF1 OTULINL P2RY6 P4HA1 PARD3 PARM1 PARP10 PARVG PCDH12 PCDHGC3 PCED1B PDGFA PDGFB PDK1 PECAM1 PEX39 PF4 PHLDA2 PHOSPHO2-KLHL23 PIK3AP1 PILRA PIMREG PKP1 PLAAT4 PLAU PLAUR PLCB2 PLCB4 PLD3 PLEK PLEKHG4 PLEKHO2 PLTP PLVAP PM20D2 POMK PPARG PPFIA4 PPIB PRDM1 PRF1 PRKAB2 PRND PRPH PRRC2B PRUNE2 PSD3 PSIP1 PSMB10 PSMB8 PSMB9 PSME2 PSTPIP1 PTAFR PTK2B PTPN22 PTPN6 PTPRC PTPRE PTPRF PTPRJ PYCARD PYGL RAB20 RAB4B RABAC1 RAC2 RAC3 RAMP2 RAMP3 RANGRF RASSF4 RAVER1 RBM47 RBP7 RCN3 RCOR1 RCSD1 RDH10 RENBP RGS1 RGS10 RGS19 RHOC RHOG RNASE1 RNASE6 RNASET2 RNF144A ROBO4 RORA RRAS RSAD2 RTN4R RTP4 RUFY4 S100A3 S100A4 S100A8 S100A9 SAMD5 SAMHD1 SAMSN1 SASH3 SAT1 SCARF1 SCD SCML2 SDF2L1 SDS SDSL SECTM1 SELL SELPLG SEMA7A SERPINA1 SERPING1 SERTAD3 SH3GL2 SHISA5 SHTN1 SIGLEC1 SIGLEC15 SIGLEC7 SIGLEC9 SIRPA SLA SLAMF7 SLAMF8 SLC15A3 SLC25A20 SLC37A2 SLC43A2 SLC46A3 SLC49A3 SLC7A1 SLC7A7 SLC9B2 SLCO2B1 SMC4 SNCG SNX10 SNX20 SOBP SOX17 SOX18 SOX6 SOX8 SPEN SPI1 SPINT1 SPP1 SPSB4 SQOR SRGN SRPK3 SSX2IP ST14 STAB1 STAG1 STX8 SUCNR1 TAFA5 TAP1 TAPBP TASL TBX4 TBXAS1 TCIM TCIRG1 TDRD3 TFPI TGFBR2 TGM2 THEMIS2 THY1 TIAM2 TIE1 TIMP1 TIPE2 TIPE3 TLR2 TLR4 TLR7 TM4SF1 TM4SF19 TMC8 TMED7 TMEM150B TMEM176A TMEM176B TMEM204 TMEM208 TMEM37 TMEM86A TMIGD3 TMSB10 TMSB4X TMTC2 TNFRSF11A TNFRSF12A TNFRSF14 TNFRSF1B TNFRSF4 TNFSF10 TNFSF12 TNFSF13B TNPO2 TOP2A TPP1 TRAPPC1 TRAPPC6A TREM2 TRIM21 TRIM22 TRPM2 TRPV2 TSPO TST TWF2 TXNIP TYMP TYROBP UBA7 UBB UBE2L6 UCP2 USP1 USP13 VAMP5 VAMP8 VASP VAV1 VEGFC VMO1 VSIG4 VSIR WAS WNT10B WNT11 WWP2 ZBED6 ZC3HAV1L ZNF367 ZNF395 ZNF460 ZNF512B ZNF521 ZNF711 ZNF770

Column: 12929_2023_917_MOESM2_ESM.xlsx-Table_S3-DEGs_between_high-_and_low-StromalScore_groups
Genes (608): ABCA3 ABI3BP ACAT2 ACTA2 ACTG2 ADA2 ADAM12 ADAMTS4 ADAP2 ADGRD1 ADGRF5 ADGRL4 AEBP1 AFMID AGTR1 AIF1 AIM2 AKT3 ALDH1B1 ALOX5AP AMPH ANGPTL2 ANO1 ANO5 ANTXR1 APBB1IP APCDD1 APCDD1L APLNR APOE APOL1 APOL6 AQP1 ARHGAP22 ARHGAP28 ARHGAP30 ARHGDIB ARL4C ARL4D ARSI ARSJ ARSL ASPN ATP6V0E2 B3GNT2 BAIAP2L1 BAIAP2L2 BAMBI BASP1 BCL3 BHLHE41 BMP2 BMP8B BNC2 BNIP3 BOK C14orf180 C1QA C1QB C1QC C1QTNF3 C1QTNF6 C1QTNF7 C1R C1RL C1S C1orf162 C1orf198 C2 C3 C3AR1 C5AR1 CA3 CALD1 CAPG CARD6 CAV1 CAV2 CAVIN1 CCDC3 CCDC80 CCL2 CCN5 CD14 CD163 CD209 CD24 CD248 CD34 CD36 CD37 CD52 CD53 CD74 CD82 CD93 CDC50B CDCA7 CDH10 CDH5 CDK18 CDKN1A CEBPA CENPT CFH CGREF1 CH25H CHML CHMP4C CHST13 CKB CLEC14A CLEC2B CLEC3B CLEC5A CMKLR1 CNTN1 COCH COL11A2 COL13A1 COL14A1 COL15A1 COL16A1 COL22A1 COL3A1 COL4A1 COL5A3 COL6A1 COL6A2 COL6A3 COL8A2 COMP CORO1A CPE CPM CPNE5 CPNE7 CRISPLD1 CRISPLD2 CRYBG1 CSTA CTPS1 CTSB CTSH CTSL CTSS CTXN1 CX3CR1 CXADR CXCL12 CYBB CYFIP2 CYP7B1 DAB2 DBNDD2 DCN DDIT4L DEPP1 DHCR24 DHCR7 DIO3 DKK1 DLX1 DLX2 DLX3 DLX4 DOK5 DPYD DRAM1 DSE DSEL DYSF ECM2 EDIL3 EDNRA EFHD1 EFNA5 EGFL6 EGFLAM EGFR EGLN3 EHD2 EIF3H EMB EMILIN3 ENHO ENPEP ENTREP1 EPAS1 EPCAM EPHA3 EPHB2 EPHB3 ERAP2 ESPN F13A1 FAAH FABP4 FADS1 FADS2 FAM110B FAM111B FAM162A FAM20B FANCE FAP FAS FAT3 FBLIM1 FBLN5 FBN1 FBXL7 FCER1G FCGBP FCGR1A FCGR2A FCGR2C FCGR3A FGL2 FIBIN FLNC FNBP1 FOLR1 FOXO6 FOXP1 FPR1 FPR3 FTL FXYD6 FYB1 FZD1 FZD5 GADD45A GAL GAL3ST4 GALM GALNT10 GALNT14 GALNT3 GAS1 GAS6 GASK1B GBP1 GBP2 GEM GFPT2 GGT5 GGTA1 GIMAP2 GIMAP4 GIMAP6 GIMAP8 GJA4 GJA5 GLB1L2 GLIPR1 GLIPR2 GLT8D2 GNAI1 GNG12 GPNMB GPR34 GPR37 GRAMD1B GREM1 GSTP1 GUCY1B1 GYPC H1-10 H2AC25 HAND2 HAPLN3 HCLS1 HEPH HES4 HES6 HGF HLA-DMA HLA-DMB HLA-DOA HLA-DPA1 HLA-DPB1 HLA-DQA1 HLA-DQB1 HLA-DRA HLA-DRB1 HLA-DRB5 HMCN1 HMGA1 HMOX1 HOMER2 HOXB2 HOXD13 HPCAL1 HRAS HRCT1 HRH1 HSPA12B HSPD1 HTRA1 IFI16 IFITM5 IGDCC4 IGFBP4 IGFBP7 IL10RA IL13RA1 IL1R1 INSC IRX5 ISLR ISYNA1 ITGA11 ITGA5 ITGAM ITGB2 ITGB5 ITK JAG2 JAZF1 JCAD KAZALD1 KBTBD11 KCNE4 KCNG1 KCNJ3 KDR KITLG KLHL17 KLHL23 KLHL4 LAIR1 LAMP2 LGALS3 LGALS9 LGI2 LGMN LGR6 LILRB2 LIMA1 LOXL1 LOXL4 LPAR3 LPAR5 LPAR6 LPXN LRIG1 LRIG3 LRRC15 LRRC25 LRRC32 LTBP2 LTK LUM LURAP1L LY86 LY96 LYVE1 MACROH2A2 MAF MAN1A1 MANBA MANEAL MATN3 MEF2C MFAP4 MICAL2 MLC1 MME MMP11 MMP14 MMP19 MMP2 MNDA MPEG1 MRC1 MRGPRF MS4A4A MS4A6A MS4A7 MSC MSMO1 MSR1 MT1M MVP MXRA5 MYBL2 MYH9 MYL9 MYO6 MYOM2 MYORG NCAM1 NCF4 NDNF NECAB3 NES NFKB1 NGEF NHERF1 NID2 NIPAL2 NNMT NOG NOTUM NPAS1 NPL NPW NTN4 NUDT14 NUDT8 NUP210 OLFML1 OLFML2B OLFML3 OPN3 OSMR P4HA1 P4HA3 PANX3 PDGFRB PDK1 PECAM1 PHLDA1 PHLDB2 PHOSPHO1 PHOSPHO2-KLHL23 PIK3CD PILRA PLAU PLAUR PLCB4 PLCD1 PLEK PLEKHO2 PLPP1 PLPP3 PLTP PLVAP PLXDC1 PLXDC2 PLXNC1 PMEPA1 PNMA2 PODN POSTN POU2F2 PPA1 PPP1R14C PREB PREX1 PRICKLE2 PROK2 PROSER2 PRR36 PRRX1 PRSS23 PTAFR PTCH1 PTGFR PTGS1 PTPN3 PTPRG PTPRZ1 PYCARD RAB11FIP1 RAB3IL1 RAMP1 RAMP3 RASSF7 RCOR2 RFTN1 RGS5 RHBDL2 RHOJ RHPN2 RNASE1 RNASE2 ROR1 RPL13 RPS25 RPS3 RUNX1 S100A16 S1PR1 SAC3D1 SAMD11 SAMD9L SAPCD2 SASH3 SATB2 SBK1 SCG2 SCN1B SDC1 SDCBP SDK2 SDS SEMA3A SESN2 SFRP4 SH2B1 SH2B3 SH3RF3 SIGLEC1 SINHCAF SIRPA SLAMF8 SLC15A3 SLC25A4 SLC36A2 SLC40A1 SLC43A2 SLC6A2 SLC7A7 SLC7A8 SLC8A3 SLCO2A1 SLCO2B1 SMAD6 SMAD9 SMOC2 SMPD3 SNAI2 SNRPE SOD3 SOST SP7 SPARCL1 SPON2 SPSB1 SQLE SRPK1 SRPX SSC5D SSPN ST6GAL2 STAB1 STEAP1 STOM SULF2 SYNPO SYT12 TAC4 TAGLN TBX2 TCEA3 TCN2 TDO2 TEK TENM2 TES TGFB3 TGFBI TGFBR2 TGFBR3L THBS2 THEMIS2 THY1 TIMM13 TIMP2 TIMP4 TLR2 TLR4 TLR7 TM4SF1 TMCC2 TMED7 TMEM132E TMEM176A TMEM176B TMEM38A TMEM64 TMSB4X TMTC2 TNFAIP6 TNFRSF1B TNFSF10 TNFSF12 TNFSF13B TNS1 TP73 TPD52 TREM2 TRIM17 TSHZ3 TSPAN18 TSPAN7 TTYH3 TXNIP UBA7 UBE2S UBE2T UPF3A UST VCAM1 VCAN VSIG4 VSIR VSTM4 VWF WDR54 WDR72 XG ZIC2 ZNF469 ZNF521 ZNF692

Column: 12929_2023_917_MOESM2_ESM.xlsx-Table_S4-Genes_of_green_blue_and_yellow_modules_in_WGCNA
Genes (683): A2M ABCA1 ABCC3 ABHD8 ACACA ACADVL ACER3 ACLY ACO2 ACP5 ACP6 ACSL4 ADAM19 ADAM8 ADAMDEC1 ADAMTS3 ADGRA3 ADGRG6 ADSS1 AGA AGAP3 AK5 AKAP6 AKAP7 AKR1E2 ALAS1 AMPD3 ANGPTL6 ANK2 ANKH ANKRD13B ANPEP APLP2 APOBEC3C APOBR APOL4 ARC ARF4 ARFGEF3 ARHGAP32 ARHGAP39 ARHGAP9 ARL11 ARL6IP5 ARL8B ARPC1B ARPC2 ARRB1 ARRDC4 ARSA ARSB ASAH1 ASL ATOSB ATP1B1 ATP6AP1 ATP6AP2 ATP6V0B ATP6V0C ATP6V0D2 ATP6V0E1 ATP6V1A ATP6V1B2 ATP6V1D ATP6V1E1 ATP6V1F ATP6V1G1 ATP6V1H ATP8A2 BDH1 BEX4 BGLAP BHMT2 BIRC3 BLVRA BMPER BTK C16orf54 C1GALT1C1L C1QL4 C5AR2 CA2 CAB39L CACNA1A CACNA2D4 CALCOCO1 CALCR CALHM2 CALM1 CAPG CARM1 CASC3 CBLB CCBE1 CCDC71L CCND1 CCNJL CCNYL1 CCPG1 CCR1 CD163L1 CD276 CD300C CD33 CD4 CD53 CD58 CD59 CD68 CD72 CD84 CDCP1 CDKN1A CEBPG CEMIP2 CFI CHAD CHCHD10 CHI3L2 CHP1 CHPT1 CHST15 CHST7 CIBAR1 CIRBP CKB CKLF CLDN23 CLDN7 CLEC4A CLIC6 CMTM6 CNN2 CNTFR COL9A3 COLEC12 CPN2 CPNE2 CPNE8 CPPED1 CREG2 CRELD1 CRYL1 CSF1 CSF1R CSRP1 CSRP2 CST3 CSTB CTNNB1 CTSA CTSD CTSF CTSK CTSZ CWC25 CYB5R1 CYFIP1 CYS1 CYSTM1 CYTH4 CYTL1 DBNL DCAF4 DCSTAMP DCTN6 DEAF1 DFFA DGKZ DHTKD1 DIAPH2 DIPK1A DIRAS2 DMRTA1 DNAJA4 DNAJC15 DNASE1L1 DOCK5 DPF1 DPH3 DPP4 DSC2 DSG2 DUSP4 DYNC2I1 ECE1 EDEM2 EEPD1 EFHD2 EFNB1 EHBP1L1 EHD3 ELN EMILIN2 EML2 ENOX1 ENPP1 ENPP2 EOGT EPDR1 EPHA5 EPHB4 ERFE ERO1B ERRFI1 ETHE1 EVI2A EVI2B EVL EXT1 EYA4 F11R F2R F5 FAM110B FAM20A FAM216A FAM78B FBH1 FBXW8 FERMT3 FHOD1 FJX1 FKBP1B FNDC4 FOLR2 FOXC2 FOXL1 FRAT1 FRAT2 FST FUCA2 GALE GALNT6 GBGT1 GBP2 GDI2 GDPD5 GGT1 GHDC GIPR GLA GLB1 GLIPR1 GLRX GLT8D1 GM2A GNA11 GNA15 GNG2 GNPTAB GNPTG GNS GPER1 GPR137B GPR150 GPR153 GPR183 GPR68 GPX1 GRK3 GRN GSAP GSTM4 GYPE GZMB HECTD3 HERPUD1 HES1 HEXB HIGD1A HK1 HLX HOOK2 HOXA13 HOXA9 HOXC8 HPS1 HS3ST2 HSD3B7 HSPA12A HSPB8 HTRA3 HYAL1 ICA1 ICAM1 IFI30 IFNGR2 IGFBP6 IGSF21 IGSF3 IL11 IL13RA1 IL21R IL4R IL7 IQCE IRS1 ITGA2 ITGA3 ITGB3 ITM2B JDP2 KCNJ12 KCNN4 KHDRBS2 KIAA0040 KIF21A KIF3C KIFC3 KIRREL2 KIZ KLRC2 KRT18 LACTB LAMB2 LAMB3 LAPTM5 LASP1 LAT2 LCP1 LDAF1 LDAH LEPR LEPROTL1 LHPP LHX2 LIF LILRB4 LMO4 LRRC58 LRRN3 LSS LYSET MAB21L2 MACROD1 MAFB MAN2B1 MAP1LC3B MAP2K7 MAP3K20 MAP4K4 MAPK13 MAPKAPK2 MARCHF3 MATK MEGF10 MEOX2 MEST MGLL MGP MGST3 MID1IP1 MIMS2 MITF MKX MLKL MLPH MLX MMD MMP13 MMP19 MMP24-AS1-EDEM2 MMP9 MPZL3 MREG MRI1 MT1H MTA1 MTERF3 MTURN MVP MYC MYL12A MYL12B MYO1D MYO1E NAGLU NAGPA NAP1L5 NBEAL2 NCKAP1L NDRG4 NEURL3 NFATC1 NFIC NFIX NFKBIA NFKBIE NHLRC3 NINJ2 NKX6-1 NOMO1 NPC2 NPIPA5 NPTN NRIP3 NRP2 NSF NTSR1 OCSTAMP ORAI1 OSBPL1A OSBPL5 OSCAR OSMR OSR2 OSTF1 OSTM1 P2RY1 P3H2 PABPC4L PACC1 PARM1 PDE9A PDPN PELP1 PERP PGAP6 PGRMC2 PHETA1 PHLDA2 PIGS PIGT PIK3AP1 PIK3CB PITPNC1 PITX1 PKDCC PLAT PLBD1 PLCB2 PLEK2 PLEKHB2 PLEKHM1 PLGRKT PLK3 PLXNA2 PNOC PNP POFUT2 PON2 PPFIA2 PPM1H PPP1R12B PPP2CB PRCP PRDM1 PRELP PRKCH PROCR PROS1 PRUNE2 PSAP PSEN2 PSTPIP1 PTGS1 PTK2B PTPN1 PTPN12 PTPN22 PTPN7 PTPRE PTPRJ PYROXD2 RAB11FIP4 RAB38 RAB5IF RAC2 RAC3 RADX RALB RANBP3L RASGEF1B RASL10B RASSF4 RAVER2 RBPJ RCAN1 RCAN3 REM1 RGS10 RGS19 RHOC RILP RIN3 RNASE6 RNASEK RND1 RNF145 RNF19B RNF207 RNLS RNPEPL1 RPS6KA2 RSU1 RUFY4 RUNX1T1 S100A3 SACK1H SARAF SCARF1 SCFD2 SCML2 SCRN1 SDC4 SDCCAG8 SELL SELPLG SEMA3E SEMA4D SEMA5A SEMA6B SEMA7A SERPINA5 SERPINF2 SERPINI1 SERTAD2 SGCD SH3GL2 SH3RF3 SHISA2 SHTN1 SIGLEC15 SIGMAR1 SIK3 SKAP2 SLAMF6 SLAMF7 SLC18B1 SLC22A1 SLC25A13 SLC25A20 SLC29A1 SLC29A3 SLC35E1 SLC35F6 SLC37A2 SLC39A1 SLC39A13 SLC39A8 SLC44A3 SLC45A3 SLC46A3 SLC49A3 SLC4A2 SLC66A3 SLC67A1 SLC7A11 SLC7A2 SLC9A7 SLC9B2 SLCO4A1 SLCO5A1 SLPI SMAGP SMO SMPDL3A SNX10 SNX29 SNX3 SOX11 SOX6 SOX9 SP6 SPATA18 SPHK1 SPI1 SPINT1 SPN SPOCD1 SPP1 SPR SPRED1 SPRY2 SQOR SRC SRD5A1 SRPK3 SRPX2 SSX1 SSX2IP ST3GAL5 ST3GAL6 STAP2 STARD3NL STEAP3 STMP1 STOX2 STRADB STRIP2 SUCNR1 SUGP2 SULF1 SUMF1 SYK TAF7 TBC1D8 TBX18 TBXAS1 TCIRG1 TDRD3 TDRP TFEC TFPI TFR2 TGM2 THBS4 THNSL2 THOP1 THRA TIMP1 TK2 TKT TM4SF19 TMBIM6 TMEM164 TMEM165 TMEM255B TMEM273 TMEM37 TMEM9B TNFRSF10A TNFRSF11A TNFRSF11B TNFRSF12A TNFRSF14 TNFRSF9 TNFSF11 TNIP1 TNPO2 TNRC6C TPBGL TPGS2 TPP1 TPST2 TRIB2 TRIM13 TRPV2 TSPAN11 TSPAN13 TSPAN15 TST TTYH2 TWF2 TXLNG TYROBP UBTD1 UNC50 UQCRC1 URB1 USB1 VAC14 VASH1 VASP VDR VMA22 VNN1 VSTM2L VWA5A WDR27 WDR81 WDR91 WLS WNT11 WNT2B WNT3 WWC1 WWP2 YKT6 ZFP69B ZFYVE9 ZNF181 ZNF215 ZNF30 ZNF302 ZNF385A ZNF426 ZNF503 ZNF507 ZNF557 ZNF791 ZP3

Column: 12929_2023_917_MOESM2_ESM.xlsx-Table_S4-Unnamed_1
Genes (1141): AADAT ABCA3 ABCA4 ABCB4 ABHD3 ABI3BP ABLIM1 ABLIM3 ABRACL ABTB2 ACAA2 ACAN ACO1 ACSS1 ACTA2 ACTG2 ACTN1 ADAM10 ADAM22 ADAM33 ADAMTS1 ADAMTS10 ADAMTS12 ADAMTS14 ADAMTS17 ADAMTS4 ADAMTS9 ADAMTSL2 ADCY7 ADGRB3 ADGRD1 ADGRE5 AEBP1 AFAP1 AGTR1 AHNAK2 AHR AIM2 AKAP13 AKIRIN1 ALDH1B1 ALPL AMBN AMOT AMOTL2 AMPH ANGPT1 ANGPT2 ANGPTL1 ANGPTL2 ANKEF1 ANKRD45 ANO5 ANOS1 ANXA1 ANXA2 ANXA5 AOC2 AOC3 APCDD1 APCDD1L APLP1 APOD AQP3 ARB2A ARHGAP1 ARHGAP22 ARHGAP23 ARHGAP24 ARHGAP28 ARHGAP44 ARHGEF40 ARL15 ARL4C ARL4D ARLN ARMCX5 ARSI ARSJ ARSL ASAP3 ASPHD2 ASPN ASPSCR1 ASS1 ATF7IP2 ATG4D ATP10A ATP11C ATP1A1 ATP1B3 ATP6V1C1 ATXN1 AUTS2 AXIN2 AXL B4GALNT1 B4GALNT3 B4GALT6 BABAM2 BACE2 BACH2 BAIAP2 BAIAP2L1 BAIAP2L2 BAMBI BASP1 BCAS4 BCL11B BDKRB2 BDNF BFSP1 BHLHE41 BMP2 BMP3 BMP4 BMP6 BMP7 BMP8A BMP8B BNC2 BOC BOK BTG2 C12orf75 C14orf180 C17orf100 C19orf81 C1QTNF1 C1QTNF2 C1QTNF3 C1QTNF7 C1R C1RL C1S C1orf198 C20orf96 C3orf80 CA12 CA3 CABP4 CACNA1C CACNA1G CADM1 CALD1 CAMK2N1 CAMKK1 CARMIL1 CASP4 CASP7 CAT CAV1 CAV2 CAVIN1 CBLN2 CBX1 CCDC194 CCDC200 CCDC3 CCDC68 CCDC9B CCN5 CD24 CD248 CD2AP CD36 CD44 CD70 CD82 CD9 CDC14A CDC42BPA CDC42EP3 CDC42EP4 CDC50B CDH15 CDH2 CDH23 CDIP1 CDK18 CDK6 CELSR1 CENPT CGNL1 CGREF1 CH25H CHKA CHML CHMP4C CHN2 CHST13 CHST6 CILP2 CIMIP2B CITED2 CITED4 CLCF1 CLCN4 CLEC11A CLIP3 CLU CMBL CMKLR2 CMTM8 CNDP2 CNFN CNIH3 CNN1 CNNM4 CNOT12 CNTN1 CNTN4 CNTNAP1 COL11A1 COL11A2 COL12A1 COL13A1 COL14A1 COL15A1 COL16A1 COL21A1 COL22A1 COL24A1 COL27A1 COL3A1 COL5A1 COL5A3 COL6A1 COL6A2 COL6A3 COL7A1 COL8A1 COL8A2 COLGALT1 COMMD3 COMP CORO2B CORT COX17 CPE CPEB4 CPNE5 CRACDL CRAT CREB3L1 CREB3L4 CREB5 CRISPLD1 CRISPLD2 CRYBG1 CRYGS CSRNP2 CST7 CTF1 CTPS1 CTSO CTXN1 CXADR CXCL14 CXXC1 CXXC4 CXXC5 CYB5A CYFIP2 CYGB CYP11A1 CYP26B1 CYP27A1 CYP2U1 CYP39A1 CYP7B1 DAB2IP DAP DAPK2 DAPL1 DBNDD2 DCBLD2 DCLK1 DCN DDIT4L DENND2A DENND2B DENND2C DIPK1C DIRAS3 DISP1 DKK1 DKK3 DLX1 DLX2 DLX3 DLX4 DLX5 DLX6 DMP1 DNAJB5 DNAJB9 DNM1 DOK4 DOK5 DPY19L2 DPYSL2 DSE DSEL DSTN DTNBP1 DTX4 DUSP22 EBF1 ECHDC2 ECM2 EDIL3 EDNRA EFHD1 EFNA1 EFNA5 EGFL6 EGFR EHD2 EIF4E3 ELFN1 ELL2 ELMO1 ELOVL6 EMP2 ENHO ENPP4 ENPP5 ENTPD3 ENTREP1 EPHA2 EPHA3 EPHA4 EPHB2 EPHB3 ERG28 ERMP1 ERN1 ESM1 ETFRF1 ETV1 ETV4 ETV6 EVA1A EXPH5 EYA2 F3 FABP3 FADS1 FADS2 FAH FAIM FAM110D FAM117A FAM171A1 FAM180A FAM20C FAM234B FAM241A FAM43A FANCC FAP FARP2 FAS FAT1 FAT3 FBLN1 FBLN5 FBLN7 FBN1 FBXL7 FBXO17 FBXO27 FDX1 FGD3 FGFBP3 FGFR2 FGFR3 FGGY FHAD1 FHL1 FHL2 FIBIN FKBP11 FLNB FLNC FLRT2 FLVCR2 FNDC1 FOLR1 FOSL1 FOXF2 FOXP1 FRMD4B FRMD7 FRRS1 FSCN1 FURIN FXYD1 FXYD6 FYRD1 FZD1 FZD5 GADD45A GADD45B GALNT10 GALNT12 GALNT14 GALNT3 GALNT7 GAS1 GBA2 GBP3 GCNT1 GDF11 GEM GFPT2 GJB2 GLG1 GLI2 GLIPR2 GLIS3 GNAI1 GNG12 GNG4 GOLM1 GON7 GPC3 GPC4 GPR171 GPR19 GPR3 GPR37 GPRC5B GPRC5C GPX3 GRAMD1B GRAMD2B GRAMD4 GREM1 GSDME GSKIP GSTM3 GTF3C1 GUCY1A1 GUCY1B1 GUSB GYG1 GYG2 H2AC25 H6PD HAAO HAPLN1 HAPLN3 HAS2 HAUS1 HDAC5 HDLBP HECW2 HENMT1 HEPH HEXIM1 HEY1 HEY2 HGF HHAT HHIP HHIPL2 HIC1 HMCN1 HMGN3 HOMER2 HOMER3 HOXA5 HOXB13 HOXB2 HOXB3 HOXB4 HOXB5 HOXB6 HOXB7 HOXB8 HOXB9 HOXC10 HOXC4 HOXC9 HPCAL1 HRCT1 HRH1 HSBP1L1 HSPA12B HSPB7 HTR1F HTRA1 IBSP ID2 ID3 IER3IP1 IFI16 IFITM5 IGDCC4 IGF2BP1 IGFBP3 IGSF10 IL11RA IL13RA2 IL18R1 IL1RAP ILDR2 IMPA2 INHBE INPP1 INPP4A INPP5A INPPL1 INSC INSRR IRX5 ISCU ISLR ISM1 ISYNA1 ITGA11 ITGA5 ITGBL1 ITPR1 ITPR3 ITPRIP IVNS1ABP JAG2 JAKMIP2 JTB JUN KALRN KANK2 KAZALD1 KAZN KCNB1 KCNE4 KCNG1 KCNJ15 KCNK17 KCNMA1 KCNMB4 KIAA0319L KIAA0930 KIAA1549L KIDINS220 KIF25 KIF26B KIF7 KLF2 KLF4 KLHL25 KLK14 KLK4 LAMB1 LAMC1 LAMP2 LAYN LCLAT1 LDLRAD4 LDOC1 LGALS1 LGALS3 LGI2 LGI4 LGR6 LIFR LIMA1 LIMCH1 LIN7B LINGO1 LITAF LMCD1 LMNA LOXL1 LOXL4 LPAR3 LPL LRIG1 LRIG3 LRP11 LRP4 LRRC1 LRRC32 LRRC8E LRRK1 LRRN4CL LSP1 LTK LUM LURAP1L LYNX1 MAF MAGEE1 MAMDC2 MAML3 MAMLD1 MAN1A1 MANBA MAOA MAOB MAP2K6 MAP3K14 MAP4K3 MAPK8IP1 MATN3 MBD2 MCEE MDGA1 MEF2A MEF2C MEGF6 MELTF MEPE MFAP2 MFAP3L MFAP4 MFGE8 MFSD6 MGAT4A MGMT MGST2 MICAL2 MID2 MINDY2 MINDY3 MKNK1 MLC1 MME MMP1 MMP11 MMP14 MMP16 MMP17 MMP2 MMP28 MN1 MOAP1 MOB3B MOGS MORC4 MPP2 MRAS MRC2 MRGPRF MSANTD3 MSC MSN MTMR10 MTSS1 MTUS1 MXRA5 MXRA7 MXRA8 MYBL1 MYDGF MYEF2 MYH9 MYLK4 MYO6 MYOF MYORG NAA40 NAGS NAV2 NAV3 NBDY NBPF4 NBPF6 NCAM1 NCKAP5 NDNF NDP NECAB3 NEDD9 NEK6 NES NET1 NEURL2 NFATC4 NFE2L1 NFKB1 NGEF NGF NID2 NKD2 NKX3-2 NLGN2 NLRP1 NNMT NOG NOTCH3 NOTUM NPAS1 NPAS2 NPTX2 NPTXR NR2F1 NRBP1 NREP NRGN NRK NSMAF NT5DC2 NT5E NTN4 NTNG1 NUDT11 NUDT18 NUDT8 NUPR1 OBP2A OGN OLFM2 OLFML1 OMD OPN3 OSBPL10 OSBPL6 OXER1 P4HA3 PAEP PAFAH2 PAK1 PALD1 PALLD PAM PAMR1 PANX3 PAPLN PAPSS1 PARD6G PARVA PAWR PC PCDH7 PCOLCE2 PDCD1LG2 PDE3A PDE7B PDE8A PDGFD PDGFRB PDGFRL PDP1 PDXK PDZRN3 PDZRN4 PECR PFN2 PGF PGM1 PGM2L1 PGRMC1 PHEX PHLDA1 PHLDB2 PHOSPHO1 PHYHD1 PI15 PIR PLAAT3 PLAU PLCB4 PLCD1 PLCD3 PLCL1 PLEKHG4B PLIN3 PLPP1 PLPP5 PLS3 PLXDC1 PLXDC2 PLXNA3 PLXNC1 PMEPA1 PODN POPDC3 POSTN POU2AF3 POU6F1 PPFIBP2 PPIC PPM1L PPP1R14C PPP1R3C PPP2R3A PRDM8 PREB PREX1 PRICKLE1 PRICKLE2 PRKAR2B PRKD1 PRKX PRNP PROSER2 PRR16 PRR36 PRRX1 PRRX2 PRSS23 PRTG PSTPIP2 PTCH2 PTGER2 PTGFR PTGFRN PTGR3 PTH1R PTN PTPN20 PTPN3 PTPN4 PTPRF PTPRN2 PTPRS PTPRZ1 PUDP PXN PYCR1 PYGL PYGM QPCT RAB11FIP1 RAB3IL1 RAI14 RAI2 RAMP1 RAPGEF4 RARA RARB RARRES1 RARRES2 RASGRP2 RBFA RBM11 RBM3 RCOR2 RETREG1 RFLNA RFTN1 RFTN2 RFX8 RGCC RGL3 RGS16 RGS4 RHBDL2 RHPN2 RIN1 RINL RMC1 RND3 RNF13 RNF150 RNF19A RNF7 ROBO2 ROGDI ROR2 RORA RPN2 RPS6KA6 RTL3 RTL5 RTN1 RTN4R RTN4RL1 RUNX1 RUNX2 S100A10 S100A13 S100A16 S100A2 S100A5 S100A6 S1PR2 S1PR3 SAC3D1 SACK1G SALL1 SAMD11 SAMD5 SAMTOR SATB2 SCARA3 SCD5 SCX SDC1 SDCBP SDK2 SEC11C SEC14L1 SELENBP1 SELENOT SEMA3A SEMA3B SEMA3C SEMA4B SEPTIN4 SERP1 SERPINB8 SERPINH1 SERTAD4 SFRP2 SFRP4 SGMS2 SH2B1 SH2B2 SH3KBP1 SHANK1 SHISAL1 SHOX2 SHROOM3 SIAE SIL1 SIM2 SIPA1L2 SIRAL2 SIX1 SIX2 SIX4 SLC11A2 SLC12A4 SLC13A5 SLC16A2 SLC16A7 SLC16A8 SLC17A9 SLC1A1 SLC22A23 SLC25A27 SLC25A33 SLC27A3 SLC2A3 SLC2A6 SLC35E4 SLC35G1 SLC36A2 SLC37A1 SLC38A4 SLC39A11 SLC44A5 SLC4A4 SLC5A6 SLC6A15 SLC7A8 SLC8A3 SMAD6 SMAD7 SMAD9 SMIM10 SMIM3 SMOC1 SMOC2 SMOX SMPD3 SNAI2 SNCAIP SNED1 SNTB1 SNX9 SOCS1 SOD2 SOD3 SOST SP7 SPAG1 SPATA20 SPATA25 SPATA6 SPICE1 SPINK2 SPMIP4 SPNS2 SPON1 SPON2 SPSB1 SPTLC3 SSC5D SSPN ST3GAL1 ST6GAL2 STARD10 STAT6 STBD1 STC2 STIM1 STK32B STON1 STRN STX1A STXBP6 SUGCT SULF2 SUSD1 SUSD4 SYNJ2 SYNM SYT12 SYT7 TAC3 TAC4 TAFA5 TAGLN TAGLN2 TAX1BP3 TBC1D16 TBX15 TBX2 TBXA2R TCEA3 TCF7 TCTN2 TDO2 TENM2 TENM3 TENT5C TES TESK1 TFPI2 TG TGFA TGFB3 TGFBI TGFBR3L THBS2 THBS3 THY1 TLE1 TMCC2 TMEM117 TMEM119 TMEM131L TMEM158 TMEM169 TMEM170B TMEM178A TMEM200A TMEM216 TMEM243 TMEM25 TMEM35A TMEM39B TMEM44 TMEM8B TMSB15A TMTC1 TMTC2 TNFAIP6 TNFRSF10D TNFRSF18 TNK2 TNS1 TOX TP53BP2 TP53I11 TPD52 TPM4 TPMT TPST1 TRAF3IP2 TRAF4 TRAFD1 TRAK1 TRERF1 TRIM11 TRIM17 TRIM2 TRIM58 TRIM59 TRIM8 TRIM9 TRPV4 TSC22D2 TSHZ3 TSKU TSPAN12 TSPAN14 TSPAN18 TSPAN2 TSPAN5 TSPAN9 TSPOAP1 TTC39B TTLL1 TTYH3 TUBB3 TUBB6 TWIST1 TXNL4A UBE2E2 UBE2QL1 UCHL1 UGT3A2 UNC5B UST VASN VCAM1 VCAN VIM VIT VMP1 VSNL1 VSTM4 WDR44 WDR72 WFDC1 WIF1 WNT1 WNT10B WNT16 WNT5A WNT5B WNT7B WWP1 XPNPEP2 XPR1 YRDC ZBTB7C ZCCHC24 ZCWPW1 ZDHHC2 ZIC1 ZIC2 ZIC4 ZIC5 ZMYND8 ZNF185 ZNF195 ZNF469 ZNF521 ZNF664-RFLNA ZNF697 ZSWIM4 ZXDA ZYX
